Paper: PMC8287238
Gene lists read by software from the paper's tables and supplementary files (Rummagene). Names were converted to human gene symbols, whatever the organism studied; row order is not kept.

Column: main.nxml--Variables
Caption: of CD38 (median: 18.9 vs 6.7, P < 0.001) were found in del(11q) individuals (**Table 4**)  Baseline mean fluorescence intensity of untreated chronic lymphocytic leukaemia patientsCD200CD148CD5CD19CD20CD22CD23FMC7CD38
Genes (8): PTPRJ, FCER2, CD22, CD5, MS4A1, CD38, CD19, CD200
